Paper: PMC5082744
Source: Rummagene, which extracts columns of genes from supplementary tables. Genes are given as human symbols even where the study used another organism, and not in the table's order.

Column: v1.xml-Table_1-Gene
Genes (33): ACOT8, ADCY9, AKR1C1, CALM2, CAMK2A, CAMK2G, CETP, CGA, CYP1B1, CYP2R1, DIO3, FABP6, GHRH, GRB2, GSTP1, HSD11B2, HSD17B2, HSD17B3, IGF2R, ITPR2, LHCGR, LSS, MAP2K7, MAP3K1, MAPK3, NR0B1, PGR, PLCB3, PRKACA, PRKCD, SLC10A2, SULT1E1, SULT2B1
